Source: Rummagene, which extracts columns of genes from supplementary tables. Genes are given as human symbols even where the study used another organism, and not in the table's order.

Genes (16): ADCY5, CACNA2D2, CACNB2, CALM2, CAMK1D, HS6ST3, ITPR1, MAP3K4, MAPK13, MAPK14, MAPK4, MAPKAPK3, PRKCB, PRKCE, RGS20, RGS5
Column: v1.xml-Table_2-Gene

Genes (15): ADCY5, CACNA2D2, CACNB2, CALM2, CAMK1D, HS6ST3, ITPR1, MAP3K4, MAPK13, MAPK14, MAPK4, MAPKAPK3, PRKCB, PRKCE, RGS5
Column: v1.xml-Table_3-Unnamed_0

Paper: PMC3912740
